Paper: PMC9830819
Gene lists read by software from the paper's tables and supplementary files (Rummagene). Names were converted to human gene symbols, whatever the organism studied; row order is not kept.

Column: 12886_2022_2766_MOESM1_ESM.docx-2-C
Caption: Full questionnaire was mentioned with its correct answers in Additional file **1**  Additional file 1
Genes (9): C12orf57, C2, C3, C4A, C5, C6, C7, C9, SUPT20H
